Source: Rummagene, which extracts columns of genes from supplementary tables. Genes are given as human symbols even where the study used another organism, and not in the table's order.

Genes (6): TTR, A2M, SNCA, REN, AZGP1, KLK3
Column: 12575_2022_Article_189.nxml--Primer_Name
Caption: was performed using the 2(−ΔΔCt) method. Detect the gene of interest using primers (Table **1**)  The primer sequences of qPCRRENA2MSNCAKLK3TTRAZGP1β-actin

Paper: PMC9793606
